Paper: PMC12698774
Gene lists read by software from the paper's tables and supplementary files (Rummagene). Names were converted to human gene symbols, whatever the organism studied; row order is not kept.

Column: 41419_2025_8292_MOESM1_ESM.pdf-1-Gene
Genes (12): ANGPT2, B2M, CD34, CDKN1A, CXCR4, DLL4, FLT1, HES1, HPRT1, JAG1, MDM2, TP53
